Paper: PMC10705086
Gene lists read by software from the paper's tables and supplementary files (Rummagene). Names were converted to human gene symbols, whatever the organism studied; row order is not kept.

Column: animals-13-03677.nxml--DEGs
Caption: in the male and female prawns under a high supplemental folic acid diet treatment (**Table 8**)  The genes with a few significantly changed KEGG pathways after thermal stressCTSAGLB1NPC2HSP90AHSPA1ALDOPGAMHKENOCACNA1BHSPA1/6/8VEGFBLAMC1ITGA8ACTB/G1RAC1ATP5JALDHVNNFASNACACAACSBG
Genes (12): LAMC1, CTSA, CACNA1B, RAC1, HSP90AA1, FASN, NPC2, ATP5PF, GLB1, ITGA8, VEGFB, ACACA
